Source: Rummagene, which extracts columns of genes from supplementary tables. Genes are given as human symbols even where the study used another organism, and not in the table's order.

Genes (136): ACO2, ACSL6, ACY3, ACYP2, ADAM22, ADAM23, ADCY2, ADCY8, ADD1, AIG1, AK1, AKR7A3, ALDH1L1, ALDH5A1, ANK2, ANXA8L1, ARHGEF33, ATP1A2, AUH, BMPR2, BRSK1, C2CD2L, CACNB3, CACNB4, CADPS2, CAMK2G, CASKIN1, CBARP, CBLN1, CDH15, CDH20, CDIP1, CDK17, CELF4, CKB, CKMT2, COQ6, CPNE6, DAAM2, DAGLA, DCLK1, DGKE, DLAT, DNAJC5, DNAL1, DOCK3, EPM2A, FAM107A, FAM171A1, FAM241B, FSD1L, GABARAPL2, GABRB2, GAN, GCLC, GFOD1, GJA1, GMPR, GPM6A, GPT, GRK5, GSTM5, HAGH, IDNK, IMPA1, IQSEC2, ITPKA, JMJD7, KBTBD11, KCNIP4, KIF1A, KIF21A, KIF2A, KTI12, LGI1, LIPE, LLGL1, LYNX1, MAL2, MDGA1, MDH1, MLC1, MPP7, MTURN, NADK2, NAPG, NDRG2, NDUFAF6, NEBL, NECAB1, NFASC, NHERF2, NME5, PDHX, PDK2, PITPNA, PPP1R12B, PPP3CA, PRDX6, PTPRM, PYGM, RAB18, RAB6B, RAP2B, RFK, RIDA, RIMS1, RP1, S1PR1, SCN3B, SDC4, SH3BGRL2, SLC14A1, SLC1A3, SLC1A6, SLC24A2, SLC31A1, SLC39A12, SLC3A2, SLC4A8, SNTA1, SPG7, SPRYD3, SPTAN1, SPTBN4, SRGAP3, STK38L, SUCLG1, SYNPR, TJP2, TMCC1, TRIM2, TTYH1, UQCR11, VTI1A, WNK2
Column: 43018_2022_510_MOESM2_ESM.xlsx-Tab_38_-_Supplementary_Table_6d-Unnamed_9
Caption: activities as general features for BRCA categorization (Extended Data Fig. 8a,b and Supplementary Tables **1f,g**)  Supplementary Tables 1–12

Genes (150): ACIN1, ACTL6A, ADAR, ANP32B, ARGLU1, ARIH2, ASH2L, BOP1, BUB3, BUD31, CBX3, CBX5, CCAR1, CHAMP1, CHEK2, CHERP, CPSF4, CPSF6, DDX17, DDX39B, DDX42, DDX46, DHX9, E2F4, EDC4, EFTUD2, EIF4A3, ESF1, EXT2, FIP1L1, FUBP1, GATAD2B, GTF2I, HCFC1, HDGFL2, HNRNPA1, HNRNPA2B1, HNRNPC, HNRNPDL, HNRNPF, HNRNPK, HNRNPL, HNRNPM, HNRNPU, HNRNPUL1, ILF3, INTS5, LEO1, LOC102724594, LUC7L3, MAGOHB, MBD3, MCM2, MCM4, NASP, NCOA3, NCOA5, NFATC2IP, NFYA, NONO, NOPCHAP1, NUCLEOLIN, NUDT21, NUP214, PABPC4, PAF1, PASK, PCF11, PNN, POLR3F, PPM1G, PRP4K, PRPF19, PRPF4, PRPF8, PTBP1, PUF60, RALY, RAVER1, RBBP4, RBBP6, RBBP7, RBM10, RBM12, RBM14, RBM25, RBM39, RBM8A, RPLP0, RRP9, RSRC2, SAE1, SAFB, SAP130, SAP30BP, SARNP, SCAF4, SF1, SF3A1, SF3A2, SF3A3, SF3B1, SF3B2, SF3B3, SFPQ, SFRP1, SMARCC2, SMARCE1, SMC1A, SMC3, SNRNP40, SNRNP70, SNRPA, SNRPA1, SNRPC, SNRPE, SON, SRP9, SRRM1, SRRM2, SRRT, SRSF10, SRSF2, SRSF3, SRSF7, SSB, SSRP1, SUPT5H, SURF6, TCEA1, THRAP3, TIA1, TMA16, TOX4, TRA2B, TRIM28, U2AF2, UBA2, UBAP2L, UBR7, WBP4, WDHD1, WDR12, YBX1, ZC3H14, ZC3H4, ZCCHC17, ZNF207, ZNF219, ZNF579
Column: 43018_2022_510_MOESM2_ESM.xlsx-Tab_38_-_Supplementary_Table_6d-Unnamed_12
Caption: activities as general features for BRCA categorization (Extended Data Fig. 8a,b and Supplementary Tables **1f,g**)  Supplementary Tables 1–12

Genes (118): ACTL6A, ADAR, ANP32B, ARGLU1, ARIH2, ASH2L, BOP1, BUB3, BUD31, CBX3, CCAR1, CHAMP1, CHERP, CPSF4, CPSF6, DDX17, DDX42, DDX46, DHX9, E2F4, EDC4, EFTUD2, EIF4A3, ESF1, EXT2, FBP1, FIP1L1, GATAD2B, GTF2I, HCFC1, HNRNPUL1, INTS5, LEO1, LUC7L3, MAGOHB, MBD3, MCM2, MCM4, NASP, NCOA3, NCOA5, NFATC2IP, NFYA, NONO, NUCLEOLIN, NUDT21, NUP214, PAF1, PASK, PCF11, PNN, POLR3F, PPM1G, PRPF19, PRPF4, PRPF8, RALY, RAVER1, RBBP4, RBBP6, RBBP7, RBM10, RBM12, RBM14, RBM25, RBM39, RBM8A, RPLP0, RRP9, RSRC2, SAE1, SAFB, SAP130, SAP30BP, SARNP, SCAF4, SF1, SF3A1, SF3A2, SF3A3, SF3B1, SF3B2, SF3B3, SFRP1, SMARCC2, SMARCE1, SMC3, SNRNP40, SON, SRP9, SRRM2, SRRT, SRSF10, SRSF2, SRSF3, SRSF7, SSB, SSRP1, SUPT5H, SURF6, TIA1, TMA16, TOX4, TRA2B, TRIM28, U2AF2, UBAP2L, UBR7, WBP4, WDHD1, WDR12, YBX1, ZC3H14, ZC3H4, ZCCHC17, ZNF207, ZNF219, ZNF579
Column: 43018_2022_510_MOESM2_ESM.xlsx-Tab_38_-_Supplementary_Table_6d-Unnamed_13
Caption: activities as general features for BRCA categorization (Extended Data Fig. 8a,b and Supplementary Tables **1f,g**)  Supplementary Tables 1–12

Genes (122): ABLIM1, ABLIM2, ACBD5, ACIN1, AKAP12, ANK2, ANXA2, APOE, ARFGAP1, ARFGEF2, ARHGAP12, ARHGEF6, ASAP1, ASAP2, ATL1, ATP1A1, ATP2A2, ATP2B1, BIN1, BIN2, C9orf78, CAMK2D, CAMK2G, CAMSAP2, CDC42EP1, CETN2, CST3, CTNNA2, CTNNB1, DCLK1, DENND1A, DOCK11, EIF5B, EPB41L3, FARP1, FKBP15, FN1, FOXK1, GEMIN5, GIGYF1, GOLM1, GPRIN1, HEPACAM, HMGN1, HMGN3, HTATSF1, INPP5F, IQSEC1, IRS2, KRT14, KRT19, KRT6B, LASP1, LMNB1, LRPAP1, LRRFIP2, MAP1A, MAP1B, MAP2, MIA3, MPDZ, MYLK, NDRG2, NEMF, NES, NFIB, NHERF1, NOVA2, NUCB1, NUCLEOLIN, OSBP, PLEC, PPM1B, PPP1R2, PRICKLE2, PRKAR1A, PTPRZ1, RANBP3, RAPGEF1, RBM26, RELCH, REPS1, RFX5, RIN2, RMDN3, SAMD4A, SEC16A, SERINC1, SHROOM2, SLC16A2, SLC4A4, SLK, SNTB1, SON, SORBS1, SORBS2, SOX10, SPARCL1, SPTAN1, SPTBN1, SPTBN4, SRRM1, SRSF9, STX7, SUSD5, SVIL, SYNJ1, SYNPO, TBC1D5, TGOLN2, THRAP3, TJP1, TLN2, TNC, TRIM3, VAT1L, VCL, VDAC1, VDAC2, WDR44, WNK1, ZC3H14
Column: 43018_2022_510_MOESM2_ESM.xlsx-Tab_40_-_Supplementary_Table_6f-Supplementary_Table_6_Multi-omics_data_analysis_of_functional_subtypes_of_CPTAC-PG
Caption: activities as general features for BRCA categorization (Extended Data Fig. 8a,b and Supplementary Tables **1f,g**)  Supplementary Tables 1–12

Genes (109): ABLIM2, ACBD5, AKAP12, ANK2, ANXA2, APOE, ARFGEF2, ARHGAP12, ARHGEF6, ASAP1, ASAP2, ATP1A1, ATP2A2, ATP2B1, BIN1, BIN2, C9orf78, CAMK2D, CAMK2G, CAMSAP2, CDC42EP1, CETN2, CST3, CTNNA2, CTNNB1, DCLK1, DENND1A, DOCK11, EIF5B, EPB41L3, FARP1, FKBP15, FN1, FOXK1, GEMIN5, GIGYF1, GOLM1, GRIN1, HEPACAM, HMGN1, HMGN3, HTATSF1, INPP5F, IQSEC1, IRS2, KRT14, KRT19, KRT6B, LASP1, LRPAP1, LRRFIP2, MAP1A, MAP1B, MAP2, MIA3, MPDZ, MYLK, NDRG2, NEMF, NES, NFIB, NHERF1, NOVA2, NUCB1, NUCLEOLIN, OSBP, PPM1B, PPP1R2, PRICKLE2, PTPRZ1, RANBP3, RAPGEF1, RBM26, RELCH, REPS1, RFX5, RIN2, RMDN3, SAMD4A, SEC16A, SERINC1, SHROOM2, SLC16A2, SLC4A4, SLK, SNTB1, SON, SORBS1, SOX10, SPARCL1, SPTAN1, SPTBN1, SPTBN4, SRSF9, STX7, SUSD5, SVIL, SYNJ1, SYNPO, TBC1D5, TGOLN2, TNC, TRIM3, VAT1L, VDAC1, VDAC2, WDR44, WNK1, ZC3H14
Column: 43018_2022_510_MOESM2_ESM.xlsx-Tab_40_-_Supplementary_Table_6f-Unnamed_1
Caption: activities as general features for BRCA categorization (Extended Data Fig. 8a,b and Supplementary Tables **1f,g**)  Supplementary Tables 1–12

Genes (133): ABCC1, ADD1, AGAP1, AKT1S1, ALKBH5, ANKS1A, ARHGAP45, ARID1A, ATP2B1, BCKDK, C1orf226, CASC3, CBX1, CCDC88A, CCZ1, CGNL1, CIC, CLASP1, COPRS, CRACD, CTPS1, DDX3X, DOCK4, DOCK7, DST, DYRK1A, EDC4, EEF1B2, EML1, EPB41L1, EPB41L2, EPS15L1, FARP1, FCHO2, FGA, FIP1L1, FLNC, FNDC3A, FOXK1, FYB1, GIT1, GPATCH8, GPRC5B, GPS1, GYS1, HSPA12B, HTATSF1, HTT, KIF21A, KLC2, KLC4, LARP4B, LRP1, MAP1A, MAP1S, MAP4, MAP7D1, MAPK14, MATR3, MED1, MIA3, MICAL1, MPZL1, MYO9B, NDRG1, NEFL, NEK1, NES, NIBAN2, NOB1, NUCKS1, NUFIP2, OSBPL11, OSBPL6, PACS2, PAK2, PDHA1, PEAK1, PGM1, PLEKHO2, PML, PPFIA1, PPFIBP2, PPIG, PRKAA1, PRKAR1A, PRP4K, PRRC2B, PSMD11, PUM2, PXN, RAB11FIP5, RAF1, RANBP2, RB1CC1, RBM12B, RBM17, REPS1, RGL2, RPS28, RTN4, SASH3, SEC62, SERBP1, SHANK1, SIPA1L2, SLC4A4, SLC4A7, SORBS2, SRRM2, SSH3, STK11IP, STUB1, STX4, SYNM, TAF6, TBC1D10B, TBC1D5, TEX2, TIAM1, TJP1, TNIK, TRIM28, TRIP12, TTC33, USP8, VIM, VIPAS39, WDFY3, WNK1, ZC3HAV1, ZC3HC1, ZNF830
Column: 43018_2022_510_MOESM2_ESM.xlsx-Tab_40_-_Supplementary_Table_6f-Unnamed_5
Caption: activities as general features for BRCA categorization (Extended Data Fig. 8a,b and Supplementary Tables **1f,g**)  Supplementary Tables 1–12

Genes (115): ABCC1, ADD1, AGAP1, AKT1S1, ALKBH5, ANKS1A, ARHGAP45, ARID1A, ATP2B1, BCKDK, C1orf226, CASC3, CBX1, CCDC88A, CCZ1, CGNL1, CLASP1, COPRS, CTPS1, DDX3X, DOCK4, DOCK7, DST, DYRK1A, EDC4, EML1, EPB41L1, EPB41L2, EPS15L1, FARP1, FCHO2, FGA, FIP1L1, FLNC, FNDC3A, FOXK1, FYB1, GIT1, GPATCH8, GPRC5B, GPS1, GYS1, HSPA12B, HTATSF1, KIF21A, KLC2, KLC4, LARP4B, LRP1, MAP1A, MAP4, MAP7D1, MED1, MIA3, MICAL1, MPZL1, MYO9B, NDRG1, NEFL, NEK1, NES, NOB1, NUCKS1, OSBPL11, OSBPL6, PACS2, PAK2, PDHA1, PEAK1, PGM1, PLEKHO2, PML, PPFIBP2, PPIG, PRRC2B, PSMD11, PXN, RAB11FIP5, RAF1, RANBP2, RB1CC1, RBM12B, RBM17, REPS1, RGL2, RPS28, SASH3, SEC62, SERBP1, SHANK1, SIPA1L2, SLC4A4, SLC4A7, SRRM2, SSH3, STK11IP, STUB1, STX4, SYNM, TAF6, TBC1D10B, TBC1D5, TEX2, TIAM1, TNIK, TRIM28, TRIP12, TTC33, USP8, VIPAS39, WDFY3, WNK1, ZC3HAV1, ZC3HC1, ZNF830
Column: 43018_2022_510_MOESM2_ESM.xlsx-Tab_40_-_Supplementary_Table_6f-Unnamed_6
Caption: activities as general features for BRCA categorization (Extended Data Fig. 8a,b and Supplementary Tables **1f,g**)  Supplementary Tables 1–12

Genes (124): ABLIM3, ABR, ACTB, AGAP1, AHCYL2, AKAP12, ANK3, ANXA1, ANXA5, ARFGEF3, ARHGAP21, ARVCF, ATG9A, ATP1A1, BCL2L13, BIN1, CALD1, CAMK1, CCDC92, CEP170, CFL1, CKB, CRK, CROCC, CTNNA2, CTNND2, CTTN, DCTN1, DLG5, DLGAP4, DPYSL2, DPYSL3, DPYSL5, DST, DSTN, EEF1A1, EIF4B, ENO1, EPB41L1, EPB41L2, EPB41L3, EPN1, EPN2, FAM117B, GABBR2, GAP43, GAPDH, GFAP, GSS, HECTD1, HSPA4L, HSPBP1, IRAG1, ITPRID2, ITSN1, KIAA1549L, KLC1, KLC4, L1CAM, LDHA, LGALSL, LLGL1, MACF1, MAP1B, MAP2K4, MAPK1, MAPT, MARCKS, MARCKSL1, MCF2L, MYOF, NAV1, NBEA, NDRG3, NES, NOS1AP, NSF, OSBP2, OSBPL8, OTUD7B, PCDH1, PDE4B, PDE4D, PFKP, PHF24, PHLDB1, PI4KA, PPME1, PPP1R14A, PPP1R1B, PRKCB, PSMA5, PTK2B, PTPN11, RAB10, RAB2B, RPS6KC1, RTN1, RUFY3, SCAF1, SLAIN2, SLC32A1, SND1, SORBS1, SORBS3, STMN1, STX7, SYN1, TACC2, TALDO1, TMEM163, TOM1L2, TOMM22, TPD52, TTYH2, TXNL1, UBA1, UBFD1, UBR4, UNK, USP5, VPS13D, VPS35, YWHAQ
Column: 43018_2022_510_MOESM2_ESM.xlsx-Tab_40_-_Supplementary_Table_6f-Unnamed_10
Caption: activities as general features for BRCA categorization (Extended Data Fig. 8a,b and Supplementary Tables **1f,g**)  Supplementary Tables 1–12

Genes (106): ABLIM3, ABR, ACTB, AGAP1, AHCYL2, AKAP12, ANK3, ANXA1, ANXA5, ARFGEF3, ARHGAP21, ARVCF, ATG9A, ATP1A1, BIN1, CCDC92, CEP170, CKB, CRK, CROCC, CTNNA2, CTNND2, DLG5, DLGAP4, DPYSL2, DPYSL3, DPYSL5, DST, EEF1A1, EIF4B, ENO1, EPB41L1, EPB41L2, EPB41L3, FAM117B, GABBR2, GAP43, GAPDH, GFAP, GSS, HECTD1, HSPA4L, HSPBP1, ITPRID2, ITSN1, KLC1, KLC4, L1CAM, LDHA, LGALSL, LLGL1, MACF1, MAP1B, MAP2K4, MAPK1, MARCKS, MCF2L, MYOF, NAV1, NBEA, NDRG3, NES, NOS1AP, NSF, OSBP2, OSBPL8, PCDH1, PDE4B, PDE4D, PFKP, PHF24, PHLDB1, PI4KA, PPME1, PPP1R14A, PPP1R1B, PRKCB, PSMA5, RAB10, RAB2B, RPS6KC1, RTN1, RUFY3, SLAIN2, SLC32A1, SND1, SORBS1, SORBS3, STMN1, STX7, SYN1, TACC2, TALDO1, TMEM163, TOM1L2, TOMM22, TPD52, TTYH2, TXNL1, UBA1, UBFD1, UBR4, UNK, USP5, VPS13D, VPS35
Column: 43018_2022_510_MOESM2_ESM.xlsx-Tab_40_-_Supplementary_Table_6f-Unnamed_11
Caption: activities as general features for BRCA categorization (Extended Data Fig. 8a,b and Supplementary Tables **1f,g**)  Supplementary Tables 1–12

Genes (129): AAK1, AGAP3, AHNAK, AKAP17A, AKT1S1, ARHGAP17, ARHGAP45, ARID4B, ARK2N, ATRX, BRD3, BSN, C1orf35, CAP1, CAP2, CASC3, CCDC88A, CDC23, CDK13, CENPB, CHCHD3, CHD3, CHGB, CIC, CLIP1, COBLL1, CRYBG3, CWC22, DACH1, DCP1A, DHX16, DHX8, DIDO1, DNMT3A, DSP, DUT, EIF4ENIF1, EIF4G3, EIF5B, ELAVL4, EPS15L1, ERC1, FKBP4, GIT2, GOSR1, GPATCH8, GYS1, H1-10, HSF1, HUWE1, IGF2BP2, IWS1, KIDINS220, KIF1B, KPNA6, KRT14, KRT5, LASP1, LRP1, LRWD1, MAGI3, MAP1B, MAP2, MAP2K4, MAP3K20, MAP7D1, MCC, MED1, MICALL1, MSI1, MSL1, NCAPG, NES, NFIB, NMT1, NOL4L, PACS1, PAICS, PATL1, PDCD4, PDE4B, PHF10, PIKFYVE, PLA2G4A, PLLP, POLR3E, PPA2, PPFIBP1, PPP1R12A, PPP1R9B, PPP6R2, PRPH, PRRC2B, PUM2, RABL6, RALBP1, RALGAPB, RB1, RBM33, RCOR2, RPS6KA3, RPTOR, RYBP, SCLY, SEC61B, SETD2, SFSWAP, SLC4A7, SMARCA1, SNX15, SOWAHC, SOX2, SPEN, TFIP11, THOP1, TMCC1, TMPO, TP53BP1, TPPP3, TRIP12, TSC2, TTYH3, WAC, WDR47, WNK2, XRCC1, XRN2, ZMYM4, ZNF185
Column: 43018_2022_510_MOESM2_ESM.xlsx-Tab_40_-_Supplementary_Table_6f-Unnamed_15
Caption: activities as general features for BRCA categorization (Extended Data Fig. 8a,b and Supplementary Tables **1f,g**)  Supplementary Tables 1–12

Genes (116): AAK1, AGAP3, AHNAK, AKAP17A, AKT1S1, ARHGAP17, ARHGAP45, ARID4B, ARK2N, ATRX, BRD3, BSN, C1orf35, CAP1, CAP2, CASC3, CCDC88A, CDC23, CDK13, CENPB, CHCHD3, CHD3, CHGB, COBLL1, CRYBG3, CWC22, DACH1, DCP1A, DHX16, DHX8, DIDO1, DNMT3A, DUT, EIF4G3, EIF5B, ELAVL4, EPS15L1, ERC1, FKBP4, GIT2, GOSR1, GPATCH8, GYS1, HSF1, HUWE1, IGF2BP2, IWS1, KIDINS220, KIF1B, KPNA6, KRT14, KRT5, LASP1, LRP1, LRWD1, MAGI3, MAP1B, MAP2, MAP2K4, MAP3K20, MAP7D1, MCC, MED1, MSL1, NCAPG, NES, NFIB, NMT1, NOL4L, PACS1, PAICS, PATL1, PDCD4, PDE4B, PHF10, PIKFYVE, PLA2G4A, PLLP, POLR3E, PPA2, PPP1R12A, PPP6R2, PRPH, PRRC2B, RABL6, RALBP1, RALGAPB, RBM33, RCOR2, RPS6KA3, RYBP, SCLY, SEC61B, SETD2, SFSWAP, SLC4A7, SMARCA1, SNX15, SOWAHC, SOX2, SPEN, TFIP11, THOP1, TMCC1, TMPO, TPPP3, TRIP12, TSC2, TTYH3, WAC, WDR47, WNK2, XRCC1, XRN2, ZMYM4, ZNF185
Column: 43018_2022_510_MOESM2_ESM.xlsx-Tab_40_-_Supplementary_Table_6f-Unnamed_16
Caption: activities as general features for BRCA categorization (Extended Data Fig. 8a,b and Supplementary Tables **1f,g**)  Supplementary Tables 1–12

Genes (150): AACS, ABI3, AFAP1, AFM, AHSG, AIF1, ALB, ALOX5AP, AMBP, ANKRD44, ANO6, AP5B1, APBB1IP, APOA1, APOBEC3C, ARHGAP45, ARHGDIB, ARPC1B, ARPC5, ARRB2, ATL3, BLOC1S4, BST1, BTN3A3, C1QL1, C1R, C1RL, C1orf226, C2, C3, C4B, C5, C6, C7, C8A, C8B, C8G, C9, CASP1, CD14, CD300A, CD74, CFH, CFHR2, CFI, CFP, CLEC3B, CLN5, CP, CPB2, CPVL, CTNND1, CTSC, CYP2U1, DNAJC13, DNASE2, DOCK11, EML3, F12, FCER1G, FCGR1A, FCGR2A, FCGR3A, FCHO2, FRMD8, FYB1, GBP2, GC, GIMAP4, GMIP, GPLD1, GPX3, GRID1, HCK, HCLS1, HLA-DPA1, HLA-DRA, HPX, HRG, HSD17B11, IGFALS, IGFBP3, IGLL5, IL4I1, ITIH1, ITIH2, ITIH4, ITPKC, KLHL42, KLKB1, KRT72, LCAT, LRP1, MICAL1, MICALL2, MST1, NCKAP1L, NR3C1, PALD1, PEPD, PGLYRP2, PHLDB1, PICALM, PIEZO1, PLAT, PM20D2, PON1, POTEF, PPFIBP1, PPP1R18, PPP4R1, PRG4, PSMB8, PSME2, PSME4, PTPRC, PTPRJ, PTRH1, PTX3, QSER1, RAF1, RHBDF1, RHOG, RNASET2, RPS6KC1, SCIN, SERPINA1, SERPINA4, SERPINA5, SERPINA6, SERPINB8, SERPINC1, SERPINF1, SERPINF2, SKAP2, SMAP2, SNAP23, SNX6, STAMBPL1, SUFU, TBXAS1, TF, TIMM23B, TLN1, TTR, VAV1, VSIR, VTN, WASHC5, YIPF4
Column: 43018_2022_510_MOESM2_ESM.xlsx-Tab_42_-_Supplementary_Table_6h-Supplementary_Table_6_Multi-omics_data_analysis_of_functional_subtypes_of_CPTAC-PG
Caption: activities as general features for BRCA categorization (Extended Data Fig. 8a,b and Supplementary Tables **1f,g**)  Supplementary Tables 1–12

Genes (139): AACS, ABI3, AFAP1, AHSG, AIF1, ALB, ALOX5AP, AMBP, ANKRD44, ANO6, AP5B1, APBB1IP, APOA1, APOBEC3C, ARHGAP45, ARPC1B, ARPC5, ARRB2, ATL3, BLOC1S4, BST1, BTN3A3, C1QL1, C1R, C1RL, C1orf226, C2, C3, C4B, C5, C6, C7, C8A, C8B, C8G, C9, CASP1, CD14, CD74, CFH, CFHR2, CFI, CFP, CLEC3B, CLN5, CP, CPB2, CPVL, CTNND1, CTSC, CYP2U1, DNAJC13, DNASE2, DOCK11, EML3, F12, FCER1G, FCGR1A, FCGR2A, FCGR3A, FCHO2, FRMD8, FYB1, GBP2, GC, GIMAP4, GMIP, GPLD1, GPX3, HLA-DPA1, HLA-DRA, HPX, HRG, HSD17B11, IGFALS, IGFBP3, IGLL5, IL4I1, ITIH1, ITIH2, ITIH4, ITPKC, KLHL42, KLKB1, KRT72, LCAT, LRP1, MICAL1, MICALL2, NCKAP1L, PALD1, PGLYRP2, PHLDB1, PICALM, PIEZO1, PLAT, PM20D2, PON1, POTEF, PPP1R18, PPP4R1, PRG4, PSMB8, PSME2, PSME4, PTPRC, PTPRJ, PTRH1, PTX3, QSER1, RAF1, RHBDF1, RHOG, RNASET2, RPS6KC1, SCIN, SERPINA1, SERPINA4, SERPINA5, SERPINA6, SERPINB8, SERPINC1, SERPINF1, SERPINF2, SKAP2, SMAP2, SNAP23, SNX6, STAMBPL1, SUFU, TBXAS1, TF, TIMM23B, TTR, VAV1, VSIR, VTN, WASHC5, YIPF4
Column: 43018_2022_510_MOESM2_ESM.xlsx-Tab_42_-_Supplementary_Table_6h-Unnamed_1
Caption: activities as general features for BRCA categorization (Extended Data Fig. 8a,b and Supplementary Tables **1f,g**)  Supplementary Tables 1–12

Genes (149): ACBD3, ACSL3, ANKRD45, APEX1, ARL6IP4, BAX, BCAS2, BCL9L, CALU, CCAR2, CCDC86, CD2BP2, CDKN1B, CFAP418, CHLSN, COG1, COG2, COG5, COG7, COQ8B, CPOX, CROT, CTSB, DAZAP2, DDX5, DDX51, DNAJC9, DTYMK, E2F4, ECE1, ECI2, EEF2, EIF3A, EIF3D, EIF6, ELAC2, ELAVL1, EML2, EXT2, FBN2, FCSK, FXR1, G6PD, GATAD2A, GHDC, GNS, GOLGA1, GOLGA4, GOLGB1, HARS1, HAT1, HEXIM1, ILF3, ITPR3, KSR1, LAGE3, LRBA, LYAR, MACF1, MCM3, MRPL11, MRPL12, MRPL13, MRPL24, MRPL40, MRPL44, MRPS18B, MRPS23, MRPS31, MRPS35, MRPS6, MSH2, MSI2, NAA40, NARS1, NEK9, NKRF, NLE1, NOC3L, NOL4L, NOL7, NSMCE3, NSUN2, NUCB2, NUDT9, NUP42, OSGEP, P3H3, PABPC1, PCNA, PDCD11, PIH1D1, PNKP, POLR3GL, PRRC1, PSMC1, PSMC2, PSMC3, PSMC4, PSMC5, PSMC6, PSMD11, PSMD2, PSMD7, PSMG3, PTS, PUF60, PYGB, RAB11A, RBM25, RBM45, RBM7, RILPL1, RPAP3, RPS21, RUVBL1, SAE1, SCLY, SCP2, SGTA, SHMT2, SLC27A1, SLC75A1, SLIT2, SNRPB2, SOX2, SRA1, SSB, TAF4, TASOR, TBCA, TGOLN2, TMED4, TPRKB, TRIM26, TRIOBP, TRUB1, TTC28, UBA2, UBE2I, UBE4B, UPF1, UROD, USO1, VAMP8, XPO5, XRCC6, ZFYVE9, ZMYM4
Column: 43018_2022_510_MOESM2_ESM.xlsx-Tab_42_-_Supplementary_Table_6h-Unnamed_4
Caption: activities as general features for BRCA categorization (Extended Data Fig. 8a,b and Supplementary Tables **1f,g**)  Supplementary Tables 1–12

Genes (125): ACBD3, ACSL3, ANKRD45, APEX1, ARL6IP4, BAX, BCAS2, CALU, CCAR2, CCDC86, CD2BP2, CFAP418, COG1, COG2, COG5, COG7, COQ8B, CPOX, CROT, CTSB, DAZAP2, DDX5, DDX51, DNAJC9, DTYMK, E2F4, ECE1, ECI2, EEF2, EIF3A, EIF3D, EIF6, ELAC2, EML2, EXT2, FBN2, FXR1, G6PD, GATAD2A, GHDC, GNS, GOLGA1, GOLGA4, GOLGB1, HAT1, HEXIM1, ITPR3, KSR1, LAGE3, LRBA, LYAR, MACF1, MCM3, MRPL11, MRPL12, MRPL13, MRPL24, MRPL40, MRPL44, MRPS18B, MRPS23, MRPS31, MRPS35, MRPS6, MSH2, NAA40, NEK9, NKRF, NLE1, NOC3L, NOL4L, NOL7, NSUN2, NUCB2, NUDT9, OSGEP, P3H3, PCNA, PDCD11, PIH1D1, POLR3GL, PRRC1, PSMC1, PSMC2, PSMC4, PSMC5, PSMD11, PSMD2, PSMD7, PSMG3, PTS, PYGB, RAB11A, RBM25, RBM7, RILPL1, RPAP3, RPS21, RUVBL1, SAE1, SCLY, SCP2, SGTA, SHMT2, SLC27A1, SLC75A1, SLIT2, SOX2, SRA1, SSB, TAF4, TBCA, TGOLN2, TMED4, TPRKB, TRIM26, TRUB1, TTC28, UBE2I, UBE4B, UPF1, UROD, VAMP8, ZFYVE9, ZMYM4
Column: 43018_2022_510_MOESM2_ESM.xlsx-Tab_42_-_Supplementary_Table_6h-Unnamed_5
Caption: activities as general features for BRCA categorization (Extended Data Fig. 8a,b and Supplementary Tables **1f,g**)  Supplementary Tables 1–12

Genes (149): ABHD10, ABL2, ACHE, ACO2, ACSL6, ACY3, ACYP2, ADAM22, ADAM23, ADCY2, ADCY8, AIG1, AKR7A3, ALDH5A1, ANXA8L1, ARHGEF33, ATP1A2, ATP6V1E1, AUH, BMPR2, BRSK1, C2CD2L, CACNB3, CACNB4, CADPS2, CALCOCO1, CAMK2G, CBLN1, CDH15, CDIP1, CELF4, CKB, CKMT2, CLDND1, CNTFR, COQ6, DAGLA, DGKE, DHX8, DLAT, DNAJA4, DNAL1, DOCK3, EPM2A, FAM171A1, FAM241B, FH, FSD1L, GABARAPL2, GABRB2, GAD1, GCLC, GFOD1, GJA1, GMPR, GNAO1, GNB1, GPT, GRK5, GRM3, GRM4, GSTM5, GUK1, HAGH, HSPD1, IDH3A, IDNK, IMPA1, IQSEC2, ITPKA, JMJD7, KBTBD11, KCNIP4, KIAA1549L, KIF1A, KIF21A, KIF2A, KTI12, LGI1, LIPE, LLGL1, LYNX1, MAL2, MDGA1, MDH1, MPP7, MTURN, NAPG, NDRG2, NDUFAF6, NEBL, NECAB1, NFASC, NIF3L1, NME5, NOP9, OSBPL1A, OSBPL2, OTUD4, PDHA1, PDHB, PDHX, PDK2, PFKP, PFN2, PHGDH, PITPNA, PPP1R12B, PRDX6, PRODH, PRPS1, PRPSAP2, PTPRM, PYGM, RAB18, RAB6B, RAPGEF4, RFK, RGMA, RIDA, RIMS1, SCGN, SCN2B, SCN3B, SDC4, SELENOW, SH3GL2, SLC1A6, SLC24A2, SLC31A1, SLC3A2, SNTA1, SPIRE1, SPRYD3, SPTAN1, SPTBN4, SUCLA2, SYNPR, SYT2, TJP2, TMCC1, TRIM2, TRMT61B, TTYH1, UQCR11, VTI1A, WDR48, WNK2, YWHAQ
Column: 43018_2022_510_MOESM2_ESM.xlsx-Tab_42_-_Supplementary_Table_6h-Unnamed_8
Caption: activities as general features for BRCA categorization (Extended Data Fig. 8a,b and Supplementary Tables **1f,g**)  Supplementary Tables 1–12

Genes (136): ABHD10, ACO2, ACSL6, ACY3, ACYP2, ADAM22, ADAM23, ADCY2, ADCY8, AIG1, AKR7A3, ALDH5A1, ANXA8L1, ARHGEF33, ATP1A2, ATP6V1E1, AUH, BMPR2, BRSK1, C2CD2L, CACNB3, CACNB4, CADPS2, CALCOCO1, CAMK2G, CBLN1, CDH15, CDIP1, CELF4, CKB, CKMT2, CLDND1, CNTFR, COQ6, DAGLA, DGKE, DHX8, DLAT, DNAJA4, DNAL1, DOCK3, EPM2A, FAM171A1, FAM241B, FH, FSD1L, GABARAPL2, GABRB2, GCLC, GFOD1, GJA1, GMPR, GPT, GRK5, GSTM5, GUK1, HAGH, HSPD1, IDH3A, IDNK, IMPA1, IQSEC2, ITPKA, JMJD7, KBTBD11, KCNIP4, KIF1A, KIF21A, KIF2A, KTI12, LGI1, LIPE, LLGL1, LYNX1, MAL2, MDGA1, MDH1, MPP7, MTURN, NAPG, NDRG2, NDUFAF6, NEBL, NECAB1, NFASC, NIF3L1, NME5, NOP9, OSBPL1A, OSBPL2, OTUD4, PDHA1, PDHB, PDHX, PDK2, PFKP, PHGDH, PITPNA, PPP1R12B, PRDX6, PRODH, PRPS1, PRPSAP2, PTPRM, PYGM, RAB18, RAB6B, RAPGEF4, RFK, RGMA, RIDA, RIMS1, SCGN, SCN2B, SCN3B, SDC4, SELENOW, SLC1A6, SLC24A2, SLC31A1, SLC3A2, SNTA1, SPIRE1, SPRYD3, SPTAN1, SPTBN4, SYNPR, SYT2, TJP2, TMCC1, TRIM2, TTYH1, UQCR11, VTI1A, WDR48, WNK2
Column: 43018_2022_510_MOESM2_ESM.xlsx-Tab_42_-_Supplementary_Table_6h-Unnamed_9
Caption: activities as general features for BRCA categorization (Extended Data Fig. 8a,b and Supplementary Tables **1f,g**)  Supplementary Tables 1–12

Genes (150): ADNP, AGO1, AGPAT1, ARID1B, ARIH2, ASH2L, ATF7IP, ATP2C1, B3GAT3, BRMS1L, BUD31, CBX3, CBX5, CDC5L, CDK13, CHAMP1, CIZ1, CNOT1, CNOT11, CNOT9, CPSF4, CTHRC1, CWC27, DDX17, DDX39B, DDX42, DHX9, DUS3L, EBNA1BP2, EDC4, EIF3C, EIF4A3, EIF4G3, EXOSC8, EXOSC9, EXT2, FIP1L1, FUS, G3BP1, GATAD2B, GOLM1, GPR107, GTF2I, HDAC1, HEATR3, HMCES, HNRNPA1, HNRNPA2B1, HNRNPDL, HNRNPF, HNRNPUL1, HYOU1, INTS5, IRF2BPL, IVD, LMNB1, MAEA, MATR3, MBD1, MCM2, MCM4, MCM6, MED24, MPHOSPH6, MSH6, MTREX, NASP, NOLC1, NONO, NOPCHAP1, NUCLEOLIN, NUP153, NUP214, NVL, PAF1, PASK, PCF11, PHF5A, POLR2L, POLR3F, PPIL2, PPM1G, PQBP1, PRKRIP1, PRP4K, PSPC1, PUS7, RANBP3, RAVER1, RBBP4, RBBP6, RBM10, RBM12, RBM12B, RBM25, RBM26, RBM39, RBM5, RBM8A, RBPJ, RCOR2, RER1, RGPD4, RNPS1, RPLP0, RPS28, RRM1, RSF1, SARNP, SART1, SCAF4, SF1, SFPQ, SFSWAP, SIRT1, SMARCAD1, SMARCE1, SMC1A, SNRNP27, SNRPC, SRPRB, SRRT, SRSF10, SURF6, TAF4, TBC1D5, TCOF1, THRAP3, TIAL1, TMA16, TMBIM6, TMEM115, TOX4, TRIM24, TRIM28, TRIR, TSLIG3B, UBAP2L, UBR7, VANGL2, WDR12, YBX1, YLPM1, ZC3H4, ZEB1, ZHX2, ZMYM2, ZNF219, ZNF326, ZRANB2
Column: 43018_2022_510_MOESM2_ESM.xlsx-Tab_42_-_Supplementary_Table_6h-Unnamed_12
Caption: activities as general features for BRCA categorization (Extended Data Fig. 8a,b and Supplementary Tables **1f,g**)  Supplementary Tables 1–12

Genes (133): ADNP, AGO1, AGPAT1, ARID1B, ARIH2, ASH2L, ATF7IP, ATP2C1, B3GAT3, BRMS1L, BUD31, CBX3, CDC5L, CDK13, CHAMP1, CIZ1, CNOT1, CNOT11, CNOT9, CPSF4, CTHRC1, CWC27, DDX17, DDX42, DHX9, DUS3L, EBNA1BP2, EDC4, EIF3C, EIF4A3, EIF4G3, EXOSC8, EXOSC9, EXT2, FIP1L1, G3BP1, GATAD2B, GOLM1, GPR107, GTF2I, HDAC1, HEATR3, HMCES, HNRNPUL1, HYOU1, INTS5, IVD, MAEA, MBD1, MCM2, MCM4, MCM6, MPHOSPH6, MSH6, MTREX, NASP, NOLC1, NONO, NUCLEOLIN, NUP153, NUP214, NVL, PAF1, PASK, PCF11, PHF5A, POLR2L, POLR3F, PPIL2, PPM1G, PQBP1, PRKRIP1, PSPC1, PUS7, RANBP3, RAVER1, RBBP4, RBBP6, RBM10, RBM12, RBM12B, RBM25, RBM26, RBM39, RBM5, RBM8A, RBPJ, RCOR2, RER1, RGPD4, RNPS1, RPLP0, RPS28, RRM1, RSF1, SARNP, SART1, SCAF4, SF1, SFSWAP, SIRT1, SMARCAD1, SMARCE1, SNRNP27, SRPRB, SRRT, SRSF10, SURF6, TAF4, TBC1D5, TCOF1, TIAL1, TMA16, TMBIM6, TMEM115, TOX4, TRIM24, TRIM28, TRIR, TSLIG3B, UBAP2L, UBR7, VANGL2, WDR12, YBX1, YLPM1, ZC3H4, ZEB1, ZHX2, ZMYM2, ZNF219, ZNF326, ZRANB2
Column: 43018_2022_510_MOESM2_ESM.xlsx-Tab_42_-_Supplementary_Table_6h-Unnamed_13
Caption: activities as general features for BRCA categorization (Extended Data Fig. 8a,b and Supplementary Tables **1f,g**)  Supplementary Tables 1–12

Genes (150): ABCA2, ABCC4, ABI3BP, ADA2, ADARB1, AFM, AHSG, AIF1, ALB, ALDH16A1, AMBP, APBB1IP, APCS, APLP1, APOA2, APOD, APOE, ARHGAP23, ARHGAP45, ARHGAP9, AZGP1, BCAS1, BLOC1S4, BTD, BTK, C1QA, C1R, C1RL, C1S, C2, C3, C4A, C4B, C5, C6, C7, C8A, C8B, C8G, C9, CCNYL1, CD2AP, CDH4, CFD, CFHR2, CLEC3B, COQ6, CPB2, CRISP3, CTSF, DNER, DOCK5, EHD4, ELMO1, ENTPD1, EOMES, EPS8L2, F12, F9, FCGR3A, FETUB, FIG4, FTH1, FTL, GC, GPLD1, GSN, GSTO1, HABP2, HAPLN2, HPR, HPX, HRG, HSPB2, IGFALS, IGLL5, IL4I1, ITGAX, ITIH1, ITIH2, ITIH3, ITIH4, KLHL42, KLKB1, KRT72, LCAT, LGALS1, LIPA, LOC110384692, LPXN, MGST2, MKRN2, NAAA, NAPEPLD, NCKAP1L, NPC1, NPL, NR3C1, OMD, ORM2, PANK2, PCTP, PGLYRP2, PIK3CB, PLAAT3, PLAT, PLCG2, PON1, POTEF, PROZ, PSMB10, PTGS1, PTPRC, PTPRJ, PYCARD, PYGL, QSOX1, RAB34, RAP2C, RBP4, REEP6, RFC1, RPS6KC1, SDS, SERPINA1, SERPINA10, SERPINA4, SERPINA5, SERPINA7, SERPINB1, SERPINC1, SERPIND1, SERPINF2, SERPING1, SIPA1, SKAP2, SLC2A5, SOD3, SPHK2, STK25, STS, STXBP2, TIMM23B, TRAPPC11, TRIM14, TTR, VASN, WAS, WDFY3, WIPF1
Column: 43018_2022_510_MOESM2_ESM.xlsx-Tab_44_-_Supplementary_Table_6j-Supplementary_Table_6_Multi-omics_data_analysis_of_functional_subtypes_of_CPTAC-PG
Caption: activities as general features for BRCA categorization (Extended Data Fig. 8a,b and Supplementary Tables **1f,g**)  Supplementary Tables 1–12

Genes (139): ABCA2, ABCC4, ABI3BP, ADA2, ADARB1, AHSG, AIF1, ALB, ALDH16A1, AMBP, APBB1IP, APCS, APLP1, APOA2, APOD, APOE, ARHGAP23, ARHGAP45, ARHGAP9, AZGP1, BCAS1, BLOC1S4, BTD, C1QA, C1R, C1RL, C1S, C2, C3, C4A, C4B, C5, C6, C7, C8A, C8B, C8G, C9, CCNYL1, CD2AP, CDH4, CFD, CFHR2, CLEC3B, COQ6, CPB2, CRISP3, CTSF, DNER, DOCK5, EHD4, ELMO1, ENTPD1, EOMES, EPS8L2, F12, F9, FCGR3A, FETUB, FTL, GC, GPLD1, GSTO1, HABP2, HAPLN2, HPR, HPX, HRG, HSPB2, IGFALS, IGLL5, IL4I1, ITGAX, ITIH1, ITIH2, ITIH3, ITIH4, KLHL42, KLKB1, KRT72, LCAT, LGALS1, LIPA, LPXN, MGST2, MKRN2, NAAA, NAPEPLD, NCKAP1L, NPC1, NPL, OMD, ORM2, PANK2, PCTP, PGLYRP2, PIK3CB, PLAT, PLCG2, PON1, POTEF, PROZ, PSMB10, PTPRC, PTPRJ, PYCARD, PYGL, RAB34, RAP2C, RBP4, REEP6, RFC1, RPS6KC1, SDS, SERPINA1, SERPINA10, SERPINA4, SERPINA5, SERPINA7, SERPINB1, SERPINC1, SERPIND1, SERPINF2, SERPING1, SIPA1, SKAP2, SLC2A5, SOD3, SPHK2, STK25, STS, STXBP2, TIMM23B, TRAPPC11, TRIM14, TTR, VASN, WDFY3, WIPF1
Column: 43018_2022_510_MOESM2_ESM.xlsx-Tab_44_-_Supplementary_Table_6j-Unnamed_1
Caption: activities as general features for BRCA categorization (Extended Data Fig. 8a,b and Supplementary Tables **1f,g**)  Supplementary Tables 1–12

Paper: PMC9970878 (part 4 of 7)
